Gene lists read by software from the paper's tables and supplementary files (Rummagene). Names were converted to human gene symbols, whatever the organism studied; row order is not kept.

Genes (58): ACACB ADAMTSL3 ADGRG6 AGR2 AHNAK2 ANTXR1 APCDD1 APOBEC3C C1QTNF3 CACHD1 CACNA1C CADM1 CALU CDK14 DIXDC1 DNAH5 EIF4A2 FAT2 FHL2 GPM6B GPR160 HPN JPH4 KCNMA1 LDLRAD4 LTBP1 LUZP2 MAK MEIS1 MYLK NDRG2 ODC1 OPTN PCP4 PDK2 PHLDB2 PKM PLEKHH2 PLPP1 PPM1F RABL6 ROBO1 RPS13 RRAS SCPEP1 SERPINB5 SLC26A6 SLMAP SYNM TES TGM3 TMPRSS2 TNS4 TPCN1 TPD52L2 TUBB2A UPK1A ZNG1B
Column: AJA-25-296.nxml--Unnamed_2
Caption: **Supplementary Table 2**  AR-SAM68-DDX5-Exon-gene sets, used for clinical analysisEnsembl IDENSG00000154305ENSG00000198715ENSG00000169604ENSG00000144355ENSG00000115758ENSG00000114790ENSG00000156976ENSG00000169855ENSG00000065534ENSG00000121871ENSG00000028310ENSG00000039139ENSG00000082196ENSG00000145687ENSG00000112414ENSG00000111837ENSG00000105928ENSG00000104447ENSG00000107104ENSG00000185532ENSG00000119950ENSG00000197321ENSG00000187398ENSG00000149294ENSG00000019144ENSG00000092841ENSG00000133687ENSG00000129521ENSG00000185567ENSG00000137834ENSG00000005882ENSG00000121064ENSG00000105193ENSG00000101150ENSG00000102290ENSG00000231566

Genes (51): ABCC4 ADGRG6 AHNAK2 AMY1C ARMCX4 BCL2 C1QTNF3 CALU CAPN6 CCDC110 CDIN1 DNAH5 DNMBP EGLN3 FAABTP FAXDC2 FHL2 FZD7 GAB1 HDAC9 HPN HYDIN KANK1 KCNMA1 KRT16 LARGE1 LDHB LUZP2 MXI1 MYL6 NSD1 NTRK2 ODC1 PDZRN4 PKM PRKCB PRKG1 REPS2 RPS13 SAT1 SLC3A2 SSBP2 SVIL TACC1 TMPRSS2 TRNP1 TRPS1 TSPAN15 VCL ZNF626 ZSCAN12
Column: AJA-25-296.nxml--Unnamed_5

Genes (75): ACSM1 ADD1 ADGRG6 AHNAK2 AMY1B ANO6 ARHGEF26 ATP1A2 ATP1B1 BCL2 C1QTNF3 CACHD1 CALU CCDC110 CCDC91 CDON CEACAM1 CRYZ CTIF CUL2 DLX1 DLX2 DMKN DNAH5 EIF4A2 FAXDC2 FGD6 FHL2 GAB1 HSD17B2 IRX5 ITIH5 JAKMIP1 KANK1 KANK2 KRT7 LARGE1 LDHB LONRF3 LUZP2 MET MIA3 MLPH MUC4 MXI1 MYL6 MYLK NDUFS6 NEB NEBL NEFM NMD3 ODC1 PARD6G PDE4D PDK2 PHLDB1 PHYHD1 PLS3 PPP1R12B RBFOX3 ROBO2 RPS16 SERP1 SLC24A3 SMTN SORBS2 SSBP2 SVIL TGM3 TINAGL1 TPCN1 TPD52L2 VCL YAP1
Column: AJA-25-296.nxml--Unnamed_8

Genes (55): ABCC4 ACACB ADAM2 ADGRG6 AGR2 AMY1B ANTXR1 ARMCX4 BCL2 C1QTNF3 CACNA1D CALU CDIN1 COL17A1 COL5A1 CRYZ DGKD DNAH5 DNAJC10 DUOXA1 EDNRB FHL2 FHOD3 GJC1 GLMP HTRA1 IRX5 KANK1 KRT7 LGR5 LONRF3 LUZP2 MLPH MSANTD4 MYL6 MYLK ODC1 OPTN PCDH11X PDE1C PLEKHH2 PRKCA PTPN13 ROBO1 RPL4 SERPINB5 SLC3A2 SORBS1 SVIL SYNM TGFB1I1 TPD52L2 TUBA4A VCL ZNF638
Column: AJA-25-296.nxml--Unnamed_11

Genes (35): ADGRG6 AHNAK2 ANTXR1 ARHGEF26 BRD9 C1QTNF3 DLX1 DNAH5 EGLN3 EIF4A2 GLMP GSDME KANK1 LUZP2 MAK MIA3 MXI1 MYL6 MYLK NCAM1 ODC1 PCDH11X PDK2 PHLDB1 PRKG1 ROBO1 RPS16 SCPEP1 SLITRK3 SMAD6 SSBP2 SVIL TMTC1 TPD52L2 TRPS1
Column: AJA-25-296.nxml--Unnamed_14

Paper: PMC10226513
